Paper: PMC11420033
Gene lists read by software from the paper's tables and supplementary files (Rummagene). Names were converted to human gene symbols, whatever the organism studied; row order is not kept.

Column: DataSheet1.csv--Unnamed_0
Genes (1434): CYBA, GNB2, MYL12B, CTSB, SYNGR2, HNMT, IFITM2, GTF2A2, PKM, ATF3, PPP1R2, RBM4, HNRNPAB, S100A12, ATP5MJ, MIER1, SDCBP, PAFAH1B1, COX6C, PDCD6IP, SRSF11, ATXN1, NDUFB3, LGALS8, COQ10B, UBL5, EIF3F, RBIS, CCR1, TTC39C, BTG1, SNX8, RNMT, CFD, ACADVL, SQOR, CHMP2A, STARD3NL, CYP1B1, CTSD, MAP3K8, EIF6, SEPTIN2, SEC62, TIPRL, TPM4, DHRS3, SNX18, ZNF800, CDKN1A, RAB4A, CCNI, GUK1, ANKLE2, BST1, KRT10, YWHAE, NDUFB9, DUSP2, SKIL, TIMM13, BASP1, TMEM167A, ARL4C, CLIC1, MARCO, ACSL4, AKIRIN2, NRIP1, YBX3, SLC43A3, WDR33, CXCL3, CAMTA1, G0S2, CLEC4E, SP3, NDUFA6, COPE, LRRC59, COLGALT1, GNB1, TMEM208, SSB, ETFB, ADRM1, HEBP2, BUD31, PCGF5, DRAM1, CYSTM1, BCCIP, AKIRIN1, MTLN, FAAP20, PSMD14, LYRM2, FERMT3, SERPINB8, CREG1, PSMD6, RSRC2, CYC1, ARHGDIA, HNRNPU, HEXB, C18orf32, BOLA2-SMG1P6, GPX4, BACH1, NUTF2, MAFB, ADAM9, TDP2, GNPTG, EIF3B, POLR2K, P2RX4, YIF1B, GPR84, TYMP, THBS1, SSNA1, ADI1, RPL22L1, TUBB4B, TUBB6, UBE2R2, KHDRBS1, TREM1, LTBR, LRRFIP2, PABPC4, MRPS18C, SRSF4, LAMTOR5, PYCARD, SLC75A1, CDC42, RIPK2, HK1, ATG12, PSMC1, TPM3, RNF19B, COPS9, USP16, PSMA6, TANK, MECP2, ADGRE2, SCAND1, OAZ1, ALKBH7, SERP1, RASGEF1B, SLC25A37, FTH1, MRPL11, SRRM2, SLC7A5, NOP10, SNRPG, PSTPIP2, SEC22B, OSER1, GID8, SLC2A3, P4HB, RUNX1, RBM47, GRINA, JUN, KIF5B, KPNA4, WDR1, PSMA5, GLUD1, STK40, ATP5MK, HMGB2, DEF8, VAMP5, MRPL23, NCF4, COX17, POLR2L, MED30, BIRC2, ZEB2, GTF3C6, MTX1, UBXN4, CCDC71L, ANXA2, DNAJC8, KCNAB2, PSMD2, SPG21, PHC2, WAC, MMP24OS, TNIP1, PTTG1IP, IER5, UBE2J2, UBAP1, SPHK1, ARL4A, SMIM12, PTBP1, H3-3B, NOL7, PDIA3, NFKBIZ, JUNB, H2AJ, NDUFAF8, TMEM167B, ACSL1, RIC1, EPB41L3, CLEC7A, MTMR14, CAPN2, HNRNPL, HTATIP2, TBCB, ZNF706, TCEA1, POLR2J, SQSTM1, TCIRG1, STX11, BCL3, ARFGAP3, APOBEC3A, HLA-A, BCAP31, CLINT1, FOSB, RPS19BP1, MPHOSPH6, IFI27L2, VMA21, FLNA, SPAG9, CFLAR, PBDC1, VIM, TNF, VAPA, PMAIP1, NFE2L2, PDIA6, EIF1, KLF3, YBX1, MGAT4A, LEPROT, SLC25A1, SLC25A3, ABCF1, MBD2, ZDHHC3, RNF130, BLVRB, CIMAP1B, MTDH, CSTB, YTHDF2, PPM1G, PLEKHO1, LAP3, ACOT9, SRSF5, CMPK1, CASP1, CSGALNACT2, SYNCRIP, ATP6AP2, BLOC1S6, COX20, SSR4, TMEM9B, UQCRQ, TIMM8B, PET100, ZFAND6, SLC35B1, TAGAP, MGAT1, C1QBP, PPIF, MRPL28, TIMP1, RAPH1, MFSD1, RIOK3, SBDS, MANBA, PTGS2, SELENOT, APBB1IP, ADM, RAB1A, PLEK, SDF4, HGS, ISCU, B3GNT5, OTUB1, PSMD11, RAB13, ARPC4, IL6ST, LPXN, YWHAB, GET3, RAB20, RAB8B, CSRNP1, GPCPD1, HTT, SREK1, TGFB1, ELOC, ARL8B, PAXX, ELF2, SUMO1, MRPS34, UBQLN1, TOMM5, RBM17, NLRP3, SPCS3, PPP1CC, C12orf57, SLC3A2, RNF181, EIF4G2, EMC3, SNF8, SAP30BP, UBE2D1, NAA10, NINJ1, PLA2G7, PARVB, PSMB4, RER1, RIN3, NQO2, SARNP, UPF3A, PLEKHM2, RPS2, SERF2, ZNF580, EIF4E, UFM1, CD93, FNBP1, PLIN2, RNF135, CYLD, FOXO3, JARID2, CD109, DAD1, BCL10, MCEMP1, CD151, ANAPC15, MTSS1, CSNK1A1, NUMB, FAM20C, EPN1, TMA7, TLR4, PRELID1, MAP3K20, PSMD8, IL1B, MRPL15, PDE4B, SLC2A6, OST4, EIF3J, EXOSC4, RGCC, BCL7B, FEZ2, ZNF655, HP1BP3, ARF4, NDUFAF3, MAF1, YKT6, CHMP2B, CASP4, DNTTIP2, ZFP36, MKRN1, DNAJB6, PNPLA8, HNRNPA1, IFI35, MZT2B, TOLLIP, RBM33, SMCHD1, DPH3, SELENOF, MYADM, IVNS1ABP, TMEM183A, FOS, RARA, SLTM, PLIN3, HSPA5, ZNHIT1, TLE4, ATP5MF, NFIL3, UBE2A, H2AZ1, UQCRFS1, HMGN1, RNF149, SNX10, REEP5, IL6R, EIF4A3, SOD2, ZNG1A, RNASE2, VPS26A, TMEM160, RAD23B, TLE3, ACAA2, DENND5A, FTL, ANXA1, FKBP8, LSM14A, MED8, CCT5, MCRIP1, GPAA1, IER3IP1, HMOX1, UTP23, PRKAG2, AZIN1, LAPTM5, HSBP1, MRPL14, RAB5A, NDUFB4, TALDO1, MCL1, TIPARP, MAFF, FPGS, VHL, UBE2E2, CHCHD1, CD47, AURKAIP1, TCP1, PNPLA2, TNFAIP3, TIMM17A, TLE5, CD83, MCRIP2, GUSB, RESF1, HNRNPC, CHD2, NENF, STAB1, DSTN, SLC15A3, ING3, RALA, MBP, KLF9, SLIRP, COX7B, SAR1A, PFDN6, SYF2, CMTM3, PIM1, RAB22A, PPP6C, PCIF1, PCBD1, ANKRD28, NFKB2, METRNL, CALM3, NRP2, MYDGF, HIGD1A, CFL1, H3-3A, SERTAD1, GLTP, SQLE, COX19, FLOT1, SMNDC1, FPR1, CLTA, PTP4A2, ISG15, FAM50A, TRA2A, MPG, PRDX1, NDUFA2, MX1, CHRAC1, GK, RPL23, RTN4, XBP1, PDLIM5, C1orf122, ENY2, DDX60L, RRBP1, UBE2I, USB1, JAK1, RNF141, CITED2, EMILIN2, CHIC2, TBC1D7, SSH2, STT3B, TAGLN2, SRSF2, CDC42EP3, MCTP1, H2AC19, ANTKMT, TRMT6, CD55, ANPEP, YIF1A, RPS10-NUDT3, DARS1, JPT1, JUND, ZFAND5, FUOM, LY6E, CXCL2, LAMP1, TNFAIP6, TMEM165, MXD1, CTSC, CTBS, GSTO1, SLC7A11, MYC, LIMS1, PLAC8, GLUL, YTHDC1, SERPINB9, BBLN, SEC11C, ITGB1, BAX, NDUFAB1, ETS2, PPP4C, SMDT1, RTF1, JOSD2, RASSF5, CBX3, STXBP2, TMED5, DUSP6, APLP2, GSTP1, TNFAIP8, PHPT1, SNRPA1, TCF25, REEP3, NMI, CIAO2A, ARF1, NT5C, HBEGF, AGPAT2, GTF2H5, PSMA1, TXN, MAPK6, SNX3, ORMDL2, BAG1, IFI30, MRPL27, IFI6, PPP1R18, RNF144B, MPDU1, U2AF1, MACROH2A1, SERPINB2, FRG1, VTI1B, CHLSN, CD53, DDX3Y, UBE2E1, CD82, LSM6, HMGN2, LSM1, TMEM50A, RBBP6, PSMA3, SWAP70, PPP4R3A, DRAP1, GPR183, DDX39A, AQP9, SEC63, SRGN, DNAJB11, SMIM7, GAPDH, TSPO, EMD, DNAJC3, YY1, SDF2L1, ATP2B1, CHCHD5, HADHB, RBM22, ALDOA, MIF, TMEM230, CYP27A1, MICOS10, CSTA, MPP1, DAPK1, ANXA7, SYAP1, TAF9, TXNL4A, TMBIM6, LDHA, PGAM1, MLEC, MSRA, LLPH, COXFA4, SEC61G, ODC1, LY96, RTL8C, SZRD1, RPL13, GADD45GIP1, CACYBP, BORCS7, HSP90B1, EWSR1, MTHFD2L, SLA, MAPKAPK3, PIK3R1, UBE2D3, BLOC1S1, SPCS2, VCAN, UBALD2, RPS20, EHD1, ACSL3, PPP1R7, PLK3, ASAH1, MRPS6, WDR45B, UBE2B, SKP1, FBXW5, LGALS3, LDLR, MRPL57, DERL1, NUP58, NBPF14, CLEC5A, ATF4, MAPK1IP1L, UQCR11, RAP1B, FABP5, TMED4, TMEM126A, SRI, ARRDC3, STK17B, OVCA2, DPM3, EGR1, ICAM1, ATP6V0C, GCH1, ENO1, NAMPT, CD99, UBE2D2, CISD2, PFDN1, MYO1G, HLA-E, DDX21, PTPN1, SPTLC1, PGLS, RBM3, SRSF6, ARID5A, DAZAP1, MKKS, TGFBR2, FAM177A1, NFKBIB, SARAF, CCNL1, HS3ST1, EFHD2, ATP6V1H, MED10, STAT1, TMEM107, TXNDC17, SURF4, EML4, CLTB, PSMA7, ETF1, CCL2, NAA20, DPP7, SNRPB2, EIF5, CALM1, ETFA, NRAS, STMP1, MRPL4, TSLIG1, YME1L1, SLC16A3, OTUD1, UBE2N, HNRNPH2, DNM2, S100A6, TMEM120A, ITGAE, ALG13, LCP2, FKBP5, THOC7, SNRPD1, SLC38A2, TNIP2, YWHAQ, SEPTIN10, UBE2E3, PDXK, ARLN, ATP6V1G1, CCDC69, CXCL1, BCAT1, KTN1, PPDPF, CAST, RBM8A, PPP2CA, RAN, FKBP2, CLU, SLC25A33, SEM1, ACAP2, TENT5A, NDUFA1, WDR74, CHCHD2, MDM2, RAB5IF, RHEB, TMEM70, PSMB7, ATP6V0D1, GINM1, HNRNPA3, CARD19, SRA1, NDUFS6, CD163, LZIC, ECH1, GAS7, PPP1R15B, ARPC2, MCFD2, EIF1B, SMAP1, ATP5PF, AIF1, POLR2I, TAX1BP1, ZNRD2, H4C3, VCP, CIRSR, TRAM1, SELENOS, SFPQ, COX5B, TOX4, ADIPOR1, DSE, UQCC5, ASPH, PPP2R5C, NAPA, OASL, PNRC1, MRPL47, ELP5, RNASEK, ATF5, MAP3K7CL, MYL6, PPIB, SULT1A1, SUMO3, CLIC4, PSENEN, MCUB, PFDN5, CARD16, IFNGR2, CGGBP1, ELOB, GPR35, FKBP3, NME2, EAF1, USF2, BZW1, KYNU, PTPN2, MRPS24, QKI, GLIPR2, CDV3, MAP7D1, TRIB1, PITHD1, SSBP1, CHMP3, REX1BD, NBN, EREG, POLE4, LMNA, MRPL54, PFN1, HPRT1, STAU1, PAPOLA, MARCKS, RABIF, GARS1, LCP1, PDCD5, WDR43, HNRNPH3, YWHAG, PIN1, IRAK2, RBP7, GNA15, MORF4L2, TRAPPC2L, MORF4L1, IDS, S100A4, SF1, COMMD8, RELB, COG3, LSM12, HMGA1, SEC61A1, RUBCNL, PYM1, RAB32, CEBPB, SAP18, HBP1, SPI1, FDX1, CLPP, PSMD7, HNRNPA2B1, MAP1LC3B, RAB31, CHCHD10, ZYX, PYURF, JMJD6, VOPP1, GTF3A, DDIT3, CXCL8, RBMS1, CIAO2B, EIF4E2, STUB1, CYB5R4, MANF, PSME2, RAP1A, GBP2, TAF10, ELOF1, PSMB3, LGALS1, MYO9B, SF3B5, NDUFS3, ANXA11, MICOS13, PSMC3, RPS4Y1, FCER1G, CMTM7, RNASE1, NDUFB8, B2M, UPP1, ZFAND3, TPD52L2, ZMIZ1, S100A11, PFKFB3, BNIP2, ST8SIA4, VDAC1, ANXA5, NUP214, ABCA1, EMC6, SLC43A2, SLC6A6, ATP1A1, SRSF10, KRAS, USP12, HIF1A, CRIP1, NDUFC2-KCTD14, NIFK, DNPH1, H1-2, PDE4DIP, GGNBP2, GMFG, CNOT1, AAK1, CYRIB, SH3GLB1, TRAPPC1, MIEN1, NAA50, CTSA, BAZ1A, SCO2, INSIG1, ARIH2, BHLHE40, CCL4L2, SEPTIN7, COX6B1, ATP5F1E, KLF6, CCL7, SH3BGRL3, FAM133B, DAP, IER3, PIK3R5, OSBPL8, CHMP4B, SYK, PRDM1, IFITM3, CD52, ZBTB1, NDUFB11, MT2A, HCFC1R1, GADD45B, SRP19, CISD3, EIF5A, SH3BP2, RELT, AP3S1, RNF220, CAPZA1, MRPL52, CWC25, SLC25A24, TYROBP, LACTB, GYPC, MS4A7, UFD1, SLC9A9, GRB2, MIDEAS, RNF114, QSOX1, DMXL2, CCL3L3, RB1CC1, MT1X, SF3B6, H2AZ2, EIF4EBP1, U2AF2, EIF2AK2, COX16, DDA1, ARGLU1, RNF7, COXFA4L3, CNIH4, NOP53, WTAP, ELAVL1, VASP, TRIR, TMCO1, COX6A1, GRPEL1, BTF3L4, WARS1, DUSP23, LAMTOR4, TPRA1, RNASET2, CST3, UBR4, COTL1, IRF2BP2, PSMB6, SDC2, MARCKSL1, ERH, DAZAP2, KLF4, ID2, HUS1, RAB10, PHLDA1, IRF1, FBP1, PLSCR1, NDUFB1, SNRPD3, FKBP1A, GNG10, ARPC5L, MIDN, H2BC12, PIK3AP1, PHF11, CXXC5, ABHD12, METTL26, UQCR10, MBOAT7, ASXL1, TAPBP, DEK, PHACTR1, TGIF1, SEC61B, SAMSN1, HNRNPD, NCF1, DEGS1, AFF4, IRAK3, LYPLA1, SLC25A39, TOM1, SRP14, UBC, TUFM, NCOR1, NFKB1, PGK1, FBXL15, RGL1, CORO1C, TRA2B, SERPINA1, GNG5, TMEM176A, R3HDM4, SOCS3, ETV6, HNRNPM, FN1, OXSR1, COX8A, HLA-B, RBM42, CD36, NDFIP1, OAZ2, SDC4, SLC30A1, PSMA4, TRIM25, ACTR2, ATP5F1D, APP, PNP, GPX1, OGFR, CTSZ, NOAZFP, SPPL2A, MAD2L2, VMP1, METTL9, IER2, SUB1, BID, TXNRD1, FUCA1, RNASEH2C, SENP6, YPEL5, ARF5, MAGOH, SVBP, SNRPE, DNAJC2, SNRPF, CCL3, YWHAZ, CD44, PCBP1, FNBP4, HDGF, CAPZB, PLAAT4, S100A9, ANKRD10, MAPRE1, MRPS15, NICOL1, CTNNB1, CCL4, UBE2V1, NFKBIA, BRI3, SEMA6B, APOL6, SET, EAPP, PRDX4, CCDC47, RIT1, NDUFA3, SLC39A8, FOSL2, FLVCR2, RPL38, COX7A2, DUSP1, MRPL21, EPSTI1, RPS27L, SRRM1, MGST1, PUF60, B4GALT1, PSMD9, DCTN3, ACTB, SMARCB1, HEBP1, STK17A, FOXN2, IRF7, WIPI2, DERL2, MTCH1, HLA-C, FAM107B, CYCS, STK10, CLK1, FAM174C, DDX3X, RALY, ADPGK, THBD, NME1, PGD, RNF145, EMC10, SAR1B, NR3C1, ZDHHC20, TMEM176B, ATP6AP1, IAH1, NCBP2AS2, TNFAIP2, FBXO11, PSMB1, TUBA1C, SLC31A2, TBK1, PSMD12, UBB, COPS2, RAB34, ZSWIM7, PSMB2, TMEM123, HLA-F, AP2S1, PIM3, PSME1, PAPSS1, CTSL, NUS1, PPP4R2, ABRACL, RAP2B, IFNAR1, NANS, SHOC2, BEST1, PTPN12, POMP, SEPTIN9, SSU72, TBCA, MSC, BLOC1S2, KDM6B, LILRA5, TRAPPC5, PAK2, AGFG1, DDT, SMCO4, PPP1R15A, PDIA4, NDUFA11, NPL, TLNRD1, YARS1, C22orf39, EMC7, ADK, PHLDA2, ATP6V0B, FUS, SMIM3, HNRNPDL, BRWD1, UBE2L3, ARF6, IFITM1, ZNF511, PAIP2, NCOR2, NXT1, DCXR, NPC2, RAB2A, FNDC3B, MAP2K3, MTHFS, SAT1, HNRNPA0, NDUFS5, IRS2, ATP13A3, ITM2B, PTGER2, SRSF9, S100A8, TOMM22, ATP5ME, MAPKAPK2, NAA38, ATOX1, FAM32A, RAC1, TNFSF8, RILPL2, COX5A, ARL6IP4, SCARB2, RBM39, UBE3A, FUCA2, CEBPG, RANBP1, CALR, ETNK1, CCDC59, SNRPB, UBE2J1, ROMO1, MOB1A, DMAC2L, PID1, PPP1R14B, ORMDL1, UQCRC1, GYG1, USP3, PLAUR, ILF3, NDUFA12, OSTF1, BLVRA, SIRPA, LYN, C1D, SMS, TMED2, MRPL41, NAXE, GABARAPL1, EIF1AY, HIPK2, CAPNS1, MGLL, LAMP2, LHFPL2, CD300E, FNIP1, CEBPD, NDUFB10, TPI1, KDELR2, EPC1, SRSF3, BCL2A1, ATP6V1F, SIVA1, NEDD8, TMEM258, S100A10, ZNF267, ZNF593, AHR, FUNDC2, MKNK1, TPST1, ADAP2, CUL4A, ADAM17, LRPAP1, TOP1, MFF, NDUFA13, CD63, ITGA5, RELA, HPCAL1, ARPC3, H1-10, SERPINB1, ARAF, TMEM147, AZI2, ZFAND2A, KLF10, SNRNP70, RNF11, FCAR, PELI1, ALG5, IRAK1, ANP32B, BTG3, IL1RN, DNAJC15, AIMP1
